Source: Rummagene, which extracts columns of genes from supplementary tables. Genes are given as human symbols even where the study used another organism, and not in the table's order.

Genes (1200): ABCA1, ABCA3, ABCA5, ABCA6, ABCA8, ABCB4, ABCB7, ABCC5, ABT1, ACAD8, ACKR1, ACP6, ACSL5, ACSS3, ACTG2, ADAM30, ADAMTS1, ADAMTS12, ADAMTS2, ADAMTS3, ADGRA2, ADGRA3, ADGRB1, ADGRB2, ADGRF5, ADGRL4, ADRA2A, ADRM1, ADSS2, ADTRP, AEBP1, AFM, AHNAK2, AK5, AKAP3, AKAP4, ALAS1, ALDH1A1, ALDH3A2, ALDH3B1, ALOX5AP, AMFR, ANGPTL2, ANGPTL4, ANKRD36, ANKRD46, ANKRD55, ANPEP, AOX1, AP1B1, APBA2, APBB2, APEX2, APOL3, APPL1, AR, ARAP3, ARGLU1, ARHGAP19, ARHGAP24, ARHGAP4, ARID5B, ARMC6, ARMC7, ARPC5L, ASB13, ASGR1, ASPH, ASPHD1, ASRGL1, ASS1, ATG4A, ATP1A1, ATP5MC3, ATP6V0A4, ATP6V0B, ATP6V0E2, ATP8A1, ATP8B2, AUNIP, AVP, B4GALT4, BACE1, BACH1, BAG1, BAG3, BAHCC1, BAK1, BAP1, BASP1, BAZ1A, BAZ2B, BBS10, BCAS1, BCAS2, BCL11A, BDH2, BDNF, BEX1, BEX3, BFSP1, BGN, BICDL1, BIK, BIN3, BIRC3, BLCAP, BLVRB, BMP10, BMP2, BMPR1A, BMS1, BMX, BRD1, BRD3OS, BRIX1, BRMS1, BSPRY, BST2, BTK, BTN2A2, C21orf91, C2CD3, C8B, CA12, CACNG2, CADM3, CADPS2, CAMTA1, CAPN1, CAPN5, CARD8, CASP4, CASP8, CBR4, CCDC106, CCDC170, CCDC177, CCDC47, CCDC82, CCL11, CCL2, CCL20, CCN5, CCND2, CCNH, CCNJL, CCPG1, CCR7, CD180, CD248, CD300C, CD37, CD47, CD9, CDC42SE1, CDC7, CDCP1, CDH11, CDH13, CDH2, CDHR2, CDK5RAP1, CDKL2, CDKN2A, CDSN, CDX4, CEACAM4, CEBPZ, CEP131, CEP15, CEP63, CETP, CFB, CGA, CHGB, CHPF, CILK1, CITED2, CKMT2, CLDN1, CLDN11, CLDN14, CLDN5, CLDN7, CLEC11A, CLK1, CLN3, CMC2, CNMD, CNN1, CNPY2, CNR1, COBL, COBLL1, COL19A1, COL1A1, COL1A2, COL3A1, COL4A1, COL4A2, COL5A3, COL6A1, COL6A2, COL6A3, COLEC12, COQ4, CPA3, CPA4, CPB1, CPD, CPED1, CPLX2, CPNE1, CREB3L1, CROT, CRTAC1, CRYAB, CSF2RB, CSPG4, CST4, CTR9, CTSE, CTSH, CTSK, CTSL, CX3CL1, CXADR, CXCL11, CXCL12, CXCL5, CXCL6, CXXC4, CYB561, CYB5R4, CYP2C19, CYP2J2, CYTH3, DAP, DBF4, DBNDD1, DCLK1, DCP1A, DDB2, DDX49, DDX54, DECR1, DEFA5, DELE1, DENND2B, DENND4C, DENND5B, DHRS9, DHX35, DIPK1A, DLX2, DMTN, DMXL1, DNAAF1, DNAH9, DNAJB14, DNAJC11, DNAJC9, DNAL4, DNASE1L3, DNMT3A, DNTTIP2, DOCK10, DOK2, DOK4, DOK5, DPAGT1, DPF3, DPH2, DPM1, DPP4, DPY19L1, DRC8, DRD5, DSC2, DSCC1, DSP, DUOX1, DUS1L, DUSP4, DUSP6, DYNLT3, DZIP1, E2F5, E2F8, EBI3, ECD, ECE1, ECHDC2, ECHDC3, ECI2, EDIL3, EDNRA, EEIG1, EFNA1, EFNA5, EFNB1, EGFL7, EIF4EBP1, ELAVL2, ELMO1, ELOVL6, EMCN, EMILIN1, EMP1, EN1, ENDOD1, ENOSF1, ENPP4, EPB41L3, EPM2AIP1, EPS8, ETNPPL, ETS2, EVC, EVI2B, EXTL2, F2RL1, FAAH, FAAP24, FABP2, FABP4, FADS2, FAM120C, FAM204A, FANCI, FAP, FAT1, FBN1, FBXL4, FBXW12, FBXW7, FCMR, FCRL2, FDX1, FERMT1, FGF1, FGF12, FGF13, FGF23, FGF5, FGFBP1, FGFR1, FGGY, FHL1, FIG4, FILIP1L, FLCN, FLVCR2, FOXC1, FOXD1, FOXF2, FOXN3, FST, FURIN, FUT8, FUZ, FXR2, FYCO1, FZD2, FZD4, FZD7, GAB2, GABBR2, GALNT12, GAREM1, GAS1, GATA1, GATA6, GBA3, GBX2, GCA, GCFC2, GCH1, GCHFR, GCKR, GCLM, GDNF, GDPD5, GEMIN7, GFAP, GFI1, GFOD1, GFRA1, GGH, GINS4, GIP, GIPC2, GJA3, GJC1, GJC2, GK2, GLB1L, GLMN, GLRA2, GLRX, GLS, GLS2, GMDS, GNAI1, GNG13, GNG7, GNPDA1, GOLGA8N, GOSR2, GOT2, GP6, GPA33, GPALPP1, GPC4, GPI, GPR132, GPR162, GPR37, GPRASP3, GRAMD2B, GRB14, GREM1, GRIN2A, GRM6, GSTA3, GSTM3, GSTT1, GSTT2, GTF2E1, GTF2F2, GTF2IRD2B, GTPBP8, GUCY2D, GYPC, GZMA, H2AJ, H2AP, HAMP, HAS1, HAS2, HAUS6, HAVCR1, HBEGF, HDC, HEATR3, HELLS, HERC6, HES2, HEXB, HEY2, HGFAC, HIGD1B, HIRIP3, HK2, HMGN3, HNMT, HNRNPA1, HNRNPH1, HOMER2, HOXA2, HOXA5, HOXB2, HOXB3, HOXB6, HOXD9, HPSE, HS2ST1, HS3ST1, HS3ST3A1, HSD17B12, HSD17B2, HSD17B8, HSPA14, HSPA9, HSPE1, HSPH1, HTR1A, HYAL1, HYAL2, HYAL3, ICAM1, IDH1, IFI16, IFI27, IFNA4, IFT56, IFT57, IGF2BP3, IGFBP3, IL13RA2, IL15RA, IL18R1, IL1A, IL1B, IL32, IL33, IL33R, IL7R, ILKAP, INHBA, INPP5F, INSIG2, INTS14, IQGAP2, IQSEC1, IRAK4, IRS1, ISOC1, ITFG2, ITGAE, ITGBL1, ITK, ITPR2, ITPR3, KANK1, KAZN, KBTBD11, KCNC4, KCNE4, KCNJ2, KCNMB1, KCTD20, KDM7A, KDR, KEAP1, KHDRBS2, KIF13B, KIF17, KIF3B, KIR3DL3, KLF11, KLF9, KLHDC3, KLHDC4, KLHL3, KLHL4, KLHL7, KLK5, KLK7, KLRB1, KLRG1, KPNA4, KREMEN2, KRI1, KRT15, KRT31, KRT76, L1CAM, LAMB3, LAMP3, LBR, LGALS3BP, LIMCH1, LIMD2, LIMK2, LIN28A, LIN7A, LIPF, LLGL2, LMO2, LPAR1, LPCAT1, LPL, LPXN, LRFN3, LRFN4, LRIG1, LRP3, LRP8, LRRC17, LRRC75B, LRRC8B, LRRC8D, LRRN3, LSG1, LSM2, LTB, LTBP1, LUC7L3, LY6G5C, LYL1, LYPD3, LYSET, LYST, LZTS3, MAFB, MAFG, MAFK, MAG, MAGEC1, MALL, MAP3K13, MAP4K2, MAP4K3, MAP7D3, MAPKAPK3, MARCKSL1, MARK1, MAST1, MATN3, MAVS, MAZ, MB, MBNL3, MCC, MCTP1, MCUB, MDFI, MDN1, MECOM, MED24, MED31, MEFV, MEIS1, MEIS2, MEP1B, MET, METRN, MFHAS1, MGST2, MILR1, MINPP1, MLLT3, MLPH, MLST8, MLXIP, MMP16, MMRN2, MN1, MOAP1, MPC1, MRC1, MREG, MRPL15, MRPL22, MRPL39, MRPL46, MRPL9, MRPS10, MRPS14, MRPS17, MRPS34, MSLN, MT1G, MTG1, MTHFD2L, MTR, MUTYH, MVP, MXI1, MXRA8, MYBBP1A, MYCT1, MYL5, MYL9, MYO1B, MYOG, MYT1, N4BP2L2, NAA11, NAA16, NAA40, NABP2, NACAD, NALF1, NAV3, NBEA, NBEAL2, NCAM2, NDN, NDNF, NDRG1, NDST1, NDUFA3, NDUFAF5, NEDD4, NEFH, NEK1, NEK2, NES, NET1, NEUROD6, NFE2L3, NFKBIA, NGFR, NHERF1, NHERF2, NID1, NIP7, NIT2, NKX6-1, NLGN1, NLRP2, NMI, NOC4L, NOL6, NOS3, NOTCH1, NOTCH3, NOVA1, NPAP1, NPAS2, NPDC1, NPR2, NQO1, NRGN, NRIP2, NSG2, NSMAF, NUAK1, NUDT15, NUDT18, NUDT4, NYNRIN, OBI1, ODC1, ODR4, OGG1, OLAH, OLFML2A, OLFML2B, OLFML3, OR1G1, OR7A5, ORC1, ORC6, OSGIN1, OSGIN2, OSM, OSMR, OXA1L, OXLD1, OXTR, P2RX4, P2RX5, P3H2, P3H3, PAK1IP1, PALB2, PANK2, PANX1, PAQR4, PAQR6, PARM1, PARPBP, PARVB, PCDH12, PCDH17, PCDH7, PCDH9, PCDHA10, PCDHGB5, PCF11, PCOLCE2, PCSK1, PCSK5, PDCD2, PDE8B, PDGFRB, PDK4, PDLIM3, PDLIM4, PDSS2, PELP1, PENK, PER3, PEX7, PGAM2, PGAP1, PGD, PGF, PGM5, PHACTR2, PHYH, PHYHIP, PIGA, PIK3C2G, PIK3CG, PIP4K2C, PIPOX, PIR, PITPNC1, PKDREJ, PKIA, PKIG, PLA2G2A, PLA2G4C, PLAAT1, PLAC8, PLAGL1, PLBD1, PLCL1, PLCL2, PLEK2, PLEKHA4, PLEKHA5, PLPP3, PLPPR4, PLS1, PLSCR4, PLVAP, PMAIP1, PMEL, PMF1, PMP22, PNISR, PNKP, PNMA1, PNMA8A, PNP, POF1B, POLL, POLM, POLR2H, POLR3F, POM121L2, POU4F1, PPA2, PPARG, PPM1G, PPM1H, PPP1R13L, PPP1R14B, PPP1R1A, PPP2R2A, PPP2R3A, PRG3, PRKAR2B, PRKCZ, PRKX, PRMT7, PROCR, PROP1, PRR11, PRR16, PRR5L, PRR7, PRRG1, PRRG2, PRRG4, PRRX1, PRSS2, PRSS21, PRSS3, PRUNE2, PSD, PSD3, PSG2, PSG3, PSG5, PSMB8, PTDSS1, PTGER2, PTHLH, PTPN22, PTPN3, PTPN9, PTPRE, PTPRG, PTPRR, PVR, QPCT, QSOX1, QTRT2, RAB23, RAB32, RAB33B, RAB38, RAB40C, RABEP1, RAD54B, RALB, RAMP2, RANBP17, RAP1GAP2, RAPGEF6, RASAL1, RASSF8, RBM28, RBM3, RBM41, RCC1L, RCN1, RCN3, RDH16, REN, RESF1, REV1, RFPL2, RGN, RGS2, RGS4, RGS5, RGS7, RIGI, RIMS1, RINT1, RMDN3, RNASE1, RNF128, RNF19B, RORA, RPGR, RPH3AL, RPIA, RPP25, RPS8, RRAS, RRH, RUNX1T1, RWDD1, S100A4, S100A6, S1PR1, SAG, SAMD14, SAMSN1, SCAMP5, SCG5, SCML2, SCN8A, SDC2, SDR39U1, SEC14L4, SECISBP2L, SEL1L3, SELL, SEMA3F, SEMA4C, SEMA4D, SEMA6D, SERPINA6, SERPINB2, SERPINB7, SERPINB8, SERPIND1, SERPINF1, SET, SETD6, SEZ6L2, SFPQ, SGCG, SGPP1, SH2D2A, SH3GL2, SH3TC1, SHTN1, SIX1, SIX2, SKIL, SLC12A3, SLC12A7, SLC13A2, SLC16A4, SLC1A6, SLC1A7, SLC20A1, SLC22A2, SLC25A16, SLC27A3, SLC28A3, SLC2A3, SLC2A6, SLC2A8, SLC36A1, SLC39A6, SLC39A8, SLC3A2, SLC43A1, SLC43A3, SLC47A1, SLC6A12, SLC6A15, SLC6A16, SLC6A3, SLC6A4, SLC6A9, SLC7A11, SLC7A2, SLCO2A1, SMAGP, SMARCD2, SMG8, SMNDC1, SMTN, SMYD2, SNAI2, SNCA, SNCAIP, SNCG, SNED1, SNRK, SNRNP40, SNRPD3, SNUPN, SOBP, SOCS2, SORT1, SOX3, SPACA9, SPAG1, SPAG11A, SPAG5, SPATA20, SPATA7, SPC24, SPDYE2, SPHK1, SPINK5, SPMAP2, SPRY1, SPTBN4, SRPX, SRY, SS18L2, ST3GAL5, ST3GAL6, ST6GALNAC4, ST8SIA4, STAG3, STAP2, STARD8, STEAP1B, STN1, STXBP3, STYK1, SULF1, SULT1A1, SUSD5, SYNC, SYNGR2, SYNGR3, SYT13, TACO1, TACR3, TAF11, TAF13, TAF1C, TAF1D, TAF7L, TALDO1, TANK, TAS2R1, TBC1D16, TBC1D31, TBR1, TBX2, TBX3, TCAP, TCEAL9, TCHH, TDG, TDP1, TDRD12, TEAD1, TEAD3, TEFM, TENM4, TENT5A, TESK1, TESPA1, TFB2M, TFEC, TFF3, TGFB2, THAP10, THAP7, THBS2, THBS4, THEMIS2, THNSL2, THOC1, THTPA, THY1, TIE1, TIMM13, TIMP3, TIPIN, TLCD3A, TLE6, TLK1, TLR1, TLR3, TM4SF4, TMC6, TMEM156, TMEM158, TMEM184C, TMEM204, TMEM212, TMEM243, TMEM38B, TMEM40, TMEM47, TMEM53, TMPRSS4, TMPRSS5, TNFAIP3, TNFSF18, TNFSF4, TNFSF9, TNIK, TNS1, TNS3, TOMM34, TOP1, TOP3B, TOR4A, TPM1, TPM3, TPP2, TPPP, TPSB2, TRA2A, TRAF1, TRAPPC2L, TREM1, TRHDE, TRHR, TRIM38, TRIM8, TRIP13, TRMT1L, TRPC4, TSC1, TSC22D4, TSEN2, TSPAN3, TSPAN9, TUBA4A, TUBB4A, TUSC3, TWIST1, TXN2, TXNRD1, TYRO3, UAP1L1, UBR4, UBR7, UBXN2B, UBXN8, UFC1, UGCG, UQCC1, USP29, USPL1, VAMP2, VAMP8, VASH1, VAV2, VCAN, VGLL3, VIP, VPS45, VPS8, VRK1, WDR37, WDR46, WNT11, WNT5A, WNT5B, XRCC1, YEATS4, YES1, YTHDF2, ZBED2, ZBTB18, ZBTB32, ZC4H2, ZCCHC2, ZCWPW1, ZDHHC13, ZFR2, ZFX, ZNF185, ZNF197, ZNF215, ZNF226, ZNF23, ZNF234, ZNF268, ZNF280A, ZNF281, ZNF395, ZNF415, ZNF432, ZNF451, ZNF480, ZNF506, ZNF528, ZNF556, ZNF557, ZNF587B, ZNF639, ZNF671, ZNF710, ZP2, ZSCAN16, ZWINT
Column: peerj-09-11986-s002.csv--gene_symbol
Caption: DEGs  Click here for additional data file

Genes (354): A2M, ABL1, ACBD5, ACER2, ADAM10, AGER, AKT1, ALB, AMBRA1, APAF1, APP, AR, ATF4, ATG10, ATG101, ATG12, ATG13, ATG14, ATG16L1, ATG16L2, ATG2A, ATG2B, ATG3, ATG4A, ATG4B, ATG4C, ATG4D, ATG5, ATG7, ATG9A, ATG9B, ATN1, ATP12A, ATP13A2, ATP4A, ATXN1, ATXN3, ATXN7, BAD, BAG3, BAX, BCL2, BCL2L1, BCL2L11, BECN1, BECN2, BIRC5, BNIP3, BNIP3L, BOK, BRAF, BSN, C9orf72, CACNA1C, CALB1, CALCOCO2, CAMKK2, CASP1, CASP2, CASP3, CASP6, CASP7, CASP8, CASP9, CAV1, CCT3, CDK1, CDK5, CDKN2A, CFLAR, CHUK, CISD2, CLEC16A, CLTC, CLU, CREB1, CSNK1A1, CSNK2A1, CSNK2A2, CTNNB1, CTSB, CTSD, CXCR4, CYCS, DAP, DAPK1, DAPK2, DAPK3, DCN, DDIT3, DEPP1, DIRAS3, DNAJB1, DNM1L, DRAM1, DRAM2, DRD2, DRD3, EGFR, EI24, EIF2AK2, EIF2AK3, EIF2AK4, EIF2S1, ELAPOR1, ELAPOR2, EPG5, ERN1, ESR2, EVA1A, FAS, FIG4, FLCN, FOXK1, FOXO1, FOXO3, FUS, FYCO1, GAA, GABARAP, GABARAPL1, GABARAPL2, GAPDH, GFAP, GNE, GSK3A, GSK3B, GSN, HCRT, HDAC1, HDAC10, HDAC6, HFE, HIF1A, HMGB1, HMOX1, HRAS, HSP90AA1, HSPA4, HSPA5, HSPA8, HTT, IFI16, IFNG, IGF1, IL10, IL10RA, IL1A, IL1B, IL6, INS, INSR, IRGM, IRS1, IRS2, ITPR1, ITPR3, JUN, KAT5, KEAP1, KRAS, LAMP1, LAMP2, LEP, LGALS3, LGALS8, LRRK2, MAP1B, MAP1LC3A, MAP1LC3B, MAP1LC3C, MAP2K1, MAP2K2, MAP3K5, MAPK1, MAPK10, MAPK14, MAPK15, MAPK3, MAPK8, MAPK9, MAPT, MCL1, MCOLN1, MEFV, MFN2, MLST8, MPO, MT3, MTCL2, MTMR14, MTMR3, MTOR, NBR1, NDRG2, NDUFS4, NFE2L2, NFKB1, NGF, NGFR, NLRX1, NOD2, NOS2, NOS3, NOTCH1, NPC1, NQO1, NRBF2, NTF3, NTRK2, NUPR1, OLR1, OPTN, PARK7, PARP1, PDPK1, PHF23, PICALM, PIK3C3, PIK3CA, PIK3CB, PIK3R1, PIK3R2, PIK3R4, PIM2, PINK1, PLAU, PLEKHM2, PNPT1, PPARA, PPARG, PPARGC1A, PRKAA1, PRKAA2, PRKCA, PRKCD, PRKN, PRNP, PSEN1, PSEN2, PTEN, RAB12, RAB1A, RAB33B, RAB39B, RAB5A, RAB7A, RAB7B, RAB8A, RAF1, RB1CC1, RELA, REST, RETREG1, RIPK1, RNASEL, RNF166, RPS27A, RPS6KB1, RPTOR, RUBCN, RUBCNL, S100A8, SBF2, SH3BP4, SH3GLB1, SIRT1, SIRT2, SLC1A3, SLC2A3, SMCR8, SNAP29, SNCA, SOD1, SOD2, SP1, SQSTM1, SRC, SRPK3, STAT3, STING1, STK11, STUB1, STX17, SUPT20H, TARDBP, TBC1D17, TBC1D5, TBK1, TECPR1, TECPR2, TFEB, TGFB1, TGM2, TIGAR, TLR2, TMEM208, TMEM59, TMEM74, TNF, TNFRSF1A, TOLLIP, TP53, TP53INP1, TP53INP2, TP73, TPCN2, TRAF2, TRAF6, TRIM13, TRIM16, TRIM21, TRIM23, TRIM5, TSC1, TSC2, TSPO, TTR, TUBA1B, TUBB, TUFM, TXN, UBC, UBQLN1, UBQLN2, UBQLN4, UCHL1, ULK1, ULK2, ULK3, UNC5C, USP10, USP13, USP14, USP36, UVRAG, VAC14, VAMP8, VCP, VDAC1, VMA12, VMA21, VMA22, VMP1, VPS13A, WASHC1, WDFY3, WDR41, WDR45, WDR45B, WIPI1, WIPI2, XBP1, ZKSCAN3
Column: peerj-09-11986-s001.csv--Gene_Symbol
Caption: Plot and heatmap (Fig. 1C). We matched DEGs with 380 AREs from the GeneCard (**File S1**)  Autophagy related genes from geneCard  Click here for additional data file

Paper: PMC8366525
